Paper: PMC13694713
Source: Rummagene, which extracts columns of genes from supplementary tables. Genes are given as human symbols even where the study used another organism, and not in the table's order.

Column: 41419_2026_9320_MOESM1_ESM.xlsx-S1-Suppl_Table_S1_Primers_for_qPCR
Genes (17): MRC1 CTSB CDH1 VPS39 TNFSF11 GAPDH CTSD DCSTAMP CD163 NOS2 TREM2 LAMP2 CTSL IL4 SNAP29 SLC11A1 TYROBP
